Source: Rummagene, which extracts columns of genes from supplementary tables. Genes are given as human symbols even where the study used another organism, and not in the table's order.

Genes (975): TONSL TSEN15 PCBD1 PNP UBR3 IPO9 HSPA4L TAF5 RNASEH2C CEBPB CCNL1 DNAAF2 PRR5 GOLIM4 ERI1 MPPE1 RAB11FIP1 SCP2 B3GALNT2 HOXB7 MED15 POLD2 GCLC HAPSTR1 DCP1A C1orf116 EIF4G3 CLCN3 SNAI1 C1orf216 SOCS2 MRPL12 CENPS-CORT AJM1 FMC1 UBE2S B4GALT7 KAT2B E2F3 FBXO42 NECAP2 PLEKHF2 MLXIP INTS2 SNRNP70 NDFIP1 CYCS DDX5 BCDIN3D HNRNPA2B1 NIPSNAP3B WASL LCORL DNM1L MAP3K12 TIAL1 ZBTB2 SNX3 SFXN5 CTDSP2 CDK17 GTF2B THRA KDM6A DNAH14 FEM1C CEBPD PSMD8 BCL2L13 CLN6 MKNK2 TGFB1 GFER DDX17 GORASP2 GNB2 ZC3H11A ALDOA FAM110D C2CD5 ZNF281 RAD51D CNNM3 RBM34 JUNB STAM2 NHP2 LRCH3 ATF6B HYCC1 TBX1 TMEM170A GINM1 FADD ZNF428 IER5L BLOC1S3 RNF11 CLTC LUC7L2 F2RL3 PET117 TTC17 UNC119B SNX2 TMEM62 TRIB2 SRSF5 CYRIB CPT2 FAF1 LRP10 RAB43 HOOK2 RB1CC1 INSIG1 CERS1 SP9 TMEM63A ATP6V0A2 FAAP100 SUPV3L1 RBL2 MTFMT EPM2A NMNAT1 DIPK2A VAMP1 SMIM12 STX6 CASC3 STAT5A GXYLT1 MTCH1 SYDE2 FUCA2 ICAM4 TMEM242 CCDC34 RNF146 UBE2H PNPT1 PIAS2 C12orf57 LAMP3 SLC20A1 ARL8B SPC24 UHMK1 RBSN TBL2 KDELR2 RPUSD1 HOXB9 DVL1 FKBP9 RCC1L IMPDH1 NDUFC2 RBM12B SPI1 RUBCN H2AX USP48 UBE2Z ACBD3 ZNHIT2 MUC12 CAPN2 GTF3C6 RSPH3 SRD5A3 ANKRD50 CCDC106 ARSB ZNF593 CCDC88A DHRS11 CLIC4 TMC6 HEXIM1 NCAN INAFM1 COG1 ZNF629 ZNF782 SHF CCN1 CASD1 NFU1 ITM2B MFN1 SAE1 THUMPD1 SMIM1 CCT5 AMACR GUSB ATP5F1A TRAPPC12 TSLIG3C FASN SETD1A TMEM185B JUN ZNF316 ZFR TRAFD1 BNIP1 P3H3 DNAJC6 USP1 CDAN1 LIPT2 C1orf52 CCND2 IRF2BP2 KHDRBS1 LACTB GOSR2 MRPL3 COX19 PEX6 POGLUT3 RPP25 P2RX4 ARRDC3 TAF7 PPA2 KAT6B RPL24 SLC48A1 CSTB SLC35D1 CTNNAL1 SFPQ PDIK1L RNF7 MTMR14 AKIRIN2 PPRC1 MCL1 SHE UBE4B CSNK1A1 NCOA7 SIGIRR CFD ELK4 ARID1A DBP USF2 VKORC1L1 YIPF6 GINS3 TOP2A HCRT ZNF785 ITGAV MRPS25 AP5B1 FEN1 MAT2A CPNE9 CRLF3 AK3 POLB NFKB2 SACK1D FAM219B FAF2 JAGN1 NUDT15 CCND3 PNRC2 SRSF4 ADRA1D ZHX1 MED27 SPG7 MAP3K8 SH3BGRL3 BLTP3A SMURF1 APC HCFC1R1 LANCL2 P4HA1 SMARCA5 CTTNBP2 ATP5PF COQ2 CDK13 AUH SENP6 SELENOK GLO1 GALNT11 DHX35 WDR82 MOGS ADO SIX5 RLF UBALD2 SYNGR2 UBL3 KLF10 UFM1 MMD H1-2 SAMSN1 BSG CREG1 XIAP RAP2B HINT3 RALY API5 PDIA4 HNRNPA0 PWWP2A MGST2 CMTM4 SMARCC1 ATF3 CAMLG COX20 CNOT10 TAF1 YTHDC2 XXYLT1 MPP7 OTUD3 MGAT1 KIFBP MICU2 ECHDC3 KDM5B DYRK2 RAD23A PTDSS2 DYNC1H1 ASRGL1 GINS2 UNC13D MAP3K4 GET3 SELENOS DUSP1 ATP6V1B2 CHPF2 BDP1 CHPF HSP90AB1 UNKL RNF168 RPS26 CAPRIN1 TES POLR3E PFN3 MAP1LC3C LRRC24 LMO4 ANAPC1 DEK CFL1 SACK1A GPR107 GTF2I STK40 WDR45B FAM120B PABIR1 MTF2 CHMP7 ACIN1 MBLAC1 BSDC1 AFG3L2 IRAK2 RPL7 H4C3 TP53RK RNF111 REEP4 AP3B2 TGFBR3 AKAP10 TMEM38B SLC35E2B YKT6 ING1 TMEM200B TSC22D2 C19orf81 ACTN4 WDR41 OSBPL3 CA8 OXNAD1 PPP6C MRPL38 C22orf39 SLC19A2 PIGH DCPS RPRD2 TRIM4 SEPHS2 RBM45 FEM1B FDX1 CDC25C CSRNP2 SPATS2 AHCY TOR1A ZNF747 LSR SRSF2 NET1 HNRNPDL EDEM3 COMMD5 ZNF292 ACYP2 PPP1R35 CYC1 EIF4EBP3 TMEM9 MRPL44 MGRN1 TDG MAPKAP1 FUS LTB DAB2 TMEM168 MAGEF1 KRABD5 RPL32 CNOT4 MAPK14 EIF4EBP2 DHX15 NUDT16L1 ADTRP IDI1 TAF6L FTH1 MTCH2 PCF11 SNX14 DHRS13 TGM2 COG3 RGMA TAOK2 H3-3B DMAP1 DOCK8 IMMP2L GMPR PDXDC1 IFT52 BRAT1 NUAK2 CHD2 CACUL1 ST6GALNAC4 FUZ SRRM1 MAML1 ZNF692 MXI1 SLC35F5 HSPA4 ATAD2B SDC3 ARCN1 KDM8 ZNF341 LRIF1 RNF41 PTPN7 BMS1 SESN2 RAB33B PEMT FBXO9 MTRES1 SP3 SCG5 MRPL35 PABPN1 ARL5A WRAP73 NXF1 EID2B KDM2A FZD1 HEBP2 PGLS RBM39 WDR47 STEAP1B NT5C RPS15 NFKBIE CCNJ HDDC3 CAMK2G STK35 PDHB TMEM39B UBIAD1 FBXO8 CALR ATAD2 VSIR CXCL3 PGM2 MAN2A1 ABHD8 NDUFA11 RFFL ZNRF2 PKN3 YOD1 ACSS2 SEC63 TMEM191C POM121 ZBTB35 TCF12 FADS1 PPP1CB MACO1 EDARADD IER5 HMGN2 MMACHC C5orf24 SLC30A2 RHBDD2 TRAF3IP2 PPP1R15A NGLY1 TXNDC11 ZNF396 MAP7 TRAPPC3 GLTPD2 NFATC3 H1-4 KDM5C MTMR6 DNAJA1 SURF2 SF3A1 P2RY1 UNC13B MON1B FOSL2 SRSF8 TUBA1B SNRPA ADAMTSL4 PRKCB ZFP64 RAN ID1 RNF216 ARMC5 DRG2 INVS TXNDC15 PHACTR2 MEPCE SPSB2 ATF4 TRIM37 GTPBP8 ACTG1 WWOX SERBP1 ACTB SLC66A3 KCNN4 ZNF282 NCKAP1 EFR3A RIPOR3 CTSB CNN2 CDC20 RAF1 H4C8 DCTN1 RNF19B CHMP4C HPS3 STK11 TRIM65 TPD52L1 CSNK1D UPF1 WHAMM SLC35B2 PSMD11 MED28 MRPS6 NPM1 SQSTM1 TGM4 ZNF346 PPIB SLC3A2 LMAN1 NAA16 DBNDD1 ERMAP NT5DC1 TMBIM4 CLPB PLBD2 RFESD SPEN SARAF JMJD1C WFIKKN1 PDCD6IP CD164 REXO1 ZYG11A SINHCAF RIOK3 PSMD3 PDLIM1 ADI1 IARS2 CEMIP2 TUBA1C RAB10 UBE2D1 XPR1 ADD2 FCRLB SLC25A3 ID3 KLF1 PI4KB NDUFB2 ABCD1 GOLPH3 VDAC2 FH SLC68A1 HNRNPL FAM8A1 PPP1R3E KLHL21 RBM28 SLC67A1 ALDH1A2 ATG10 LDLR ITPRID2 RNF130 ARRDC4 PYGL CREBZF PRDX1 TMEM186 PEDS1 HMCN2 VSIG10L EIF5B NUP85 UBL4A STUM METAP1 ANKRD26 CCDC50 ASPM ZNF627 C1GALT1 TNXB DYNC1LI1 EGLN1 BAIAP3 FLNA CHCHD3 ATP6V1F MYC TNFSF9 SRSF7 OSBPL8 RUSC2 NUTF2 ARHGDIA LYL1 GTPBP2 HMOX2 AAAS CMAS PPM1D NARS2 KMT2C CNNM4 POLE4 BBS10 DDI2 BRAF FBXL5 AFDN ANXA2R MTX2 ARRDC2 TRDMT1 MARK3 FMNL3 EXOSC3 PTPN4 NAPA RPA2 QRICH1 CUL5 SLC33A2 MTHFD2L TRNAU1AP N4BP2L2 TARS2 AMMECR1 NDC1 NELFCD GADD45A BORCS6 CRPPA SREBF2 ACTR3C CENPA PNPO TEX261 SMPD2 CFLAR SLC25A32 HNRNPLL IER2 UROD ANGEL2 F2R VHL PURB CYP2R1 DNAJC12 SLC30A6 USP47 TBC1D25 IMMT MAP3K7 TPRA1 FCGR3B C2orf69 FIBP TRIR DUSP3 ANKHD1 ARF5 MBNL2 ALOXE3 TOB2 EGR1 ENOSF1 MTMR12 NBN FSTL3 RPL41 GSTP1 IPO13 TNFAIP3 SNX22 DDX1 AGPAT1 HELZ SLC35B1 LRRCC1 MTDH TMEM214 APRT PCMTD2 RNF187 AGBL5 VEGFA TMEM107 CLCC1 RPL22L1 C8orf76 CDR2L CLK3 MKRN3 XPA RABGGTA ACER3 LRRC43 AMFR AFF1 CDC25A WDR38 KLHDC10 SLC38A1 THRAP3 SUCO RCN3 MEAF6 AP3S2 PRSS16 FKRP RPN2 USP10 STUB1 TMX4 NFE2L2 PDK1 SLC2A3 FLNC RPL36 MGST3 GPER1 CHST10 DLC1 STT3B SLC25A38 DGCR2 DGCR8 G6PC2 CCDC71L GOPC GBE1 ERO1B NOTUM FADS3 ROCK2 MEX3B IREB2 RHEB SAYSD1 PPDPF PRMT2IP TP53INP2 UBXN7 TOR1AIP1 LTO1 NSFL1C NMT2 GDPD1 IER3 VMP1 KIF5B NR4A2 UBR2 TMEM237 EIF2D POLG2 METTL5 RPL31 VPS39 SLC1A4 PPP1R2 PTPN2 RNF10 DPAGT1 NDUFC1 SLBP COPS6 CLASP2 FBXW11 DESI2 GLUL PRCC PRKAR1A LSM10 PCK2 ZNF165 MESD ARIH2 FBXO21 PKM EPHB4 TWF1 CNOT3 RIPK1 CNOT11 SLTM ZC3H6 C1orf35 UBP1 SMIM24 CRTAP RPL15 PRR3 NIT1 CBS PRSS8 CMTR1 CHD5 TIA1 DHX16 ZNF800 CEP85L ALDH4A1 FBXO44 CBX3 EPB41 CEP350 CHCHD10 FANCE IFT70A C1orf53 WDR44 RNF4 RBM22 ATP2A3 TRIM24 YLPM1 C5orf34 SON NRARP ZBTB39 CRY2 TMEM115 LHPP FOSL1 NEMF MUL1 NR2F6 KCNMB3 MYL6 PANK3 LSM12 ZNF714 PGPEP1 PAK4 SCAF4 SYCP2L AHCYL2 CHEK1 UBE2K TLK1 MUS81 TMEM134 SLC38A2 MTFR1 TIPRL PRPH TELO2 REPIN1 CDK12 MYLIP ZP3 GTF2E2 ZNF266 RALGDS NAGK ZNF280B CCNC PHF1 MIDN EFNA3 ZC3H7B SLC8B1 VPS33A TFE3
Column: pone.0193126.s001.xlsx-NF90_NF110_exon-Nearest_Ensembl

Genes (969): AP3S2 FADS3 KAT2B TMEM237 GADD45A CRTAP PPP1R3E SREBF2 STUB1 HELZ AHCY PWWP2A ATP6V0A2 PEDS1 MRPS25 C19orf81 TUG1 USP48 SLC25A32 RHEB LUC7L2 NUTF2 PPP1R35 FEN1 FBXO21 P3H3 GPR107 ITGAV NDC1 REXO1 FAM110D ATAD2B IARS2 HPS3 DHRS13 DUSP1 DESI2 RNF19B VKORC1L1 ZNRF2 NR4A2 RALY KIFBP C1orf52 PEMT NMNAT1 GTF2B STT3B BNIP1 ZNF396 HEBP2 MAP3K7 SNAI1 BLTP3A DBP SPI1 MUL1 FBXO8 ZNF629 PPP6C CLCN3 EPM2A EPHB4 FTH1 CCDC50 MPPE1 ACIN1 AKIRIN2 DYNC1LI1 SLC35D1 RNF11 MRPL35 KDM2A USF2 SHF MBNL2 KIF5B COX20 MTHFD2L SLC25A38 HNRNPLL SRSF7 UBE2K CHPF UBR2 UROD TAF1 ACBD3 ZNF292 AFF1 IRAK2 RNF7 CAPN2 C1orf35 SPC24 KDELR2 COMMD5 PHACTR2 CCNL1 CTDSP2 MAP3K12 PPP1CB TGM4 SLC48A1 RAB10 MAML1 LRRCC1 EXOSC3 ELK4 ZNF782 DHX16 TAF7 THRA TRIM4 CEBPD TTC17 WDR82 STAM2 EIF5B YTHDC2 BSG CFLAR SH3BGRL3 ZNF282 ARSB YKT6 ZFR DOCK8 ADO CLCC1 CCNJ MRPL38 NDUFC1 CAMK2G RPL32 PCK2 DDX1 CNOT11 FBXO9 FCGR3B AP3B2 MACO1 SDC3 PABIR1 FUS RPL41 YOD1 MBLAC1 MLXIP CHMP4C MAP3K8 GMPR TOP2A STK40 UBXN7 FMNL3 ZHX1 CXCL3 TFE3 ZFP64 ARRDC4 MTRES1 DNAJC12 CHEK1 TUBA1C C1GALT1 ZP3 RIOK3 ZC3H7B CENPS-CORT CEMIP2 MIDN HCFC1R1 EIF4G3 TMC6 ARMC5 IDI1 SLC35F5 ZNF266 RUSC2 TMBIM4 DYRK2 AKAP10 LTB TSEN15 LMO4 SQSTM1 ZNF800 FBXO44 GALNT11 ANKHD1 SESN2 USP47 DDI2 CYC1 WDR44 GINS2 FMC1 RPL15 CNNM4 HSP90AB1 TMX4 CSNK1D HMOX2 DNM1L ARHGDIA PCMTD2 TMEM134 JMJD1C LHPP FBXO42 PNP SLC30A2 FKRP MKRN3 H4C8 TES CNOT10 GNB2 ARRDC2 MUC12 CEP350 CDC25C ADD2 KDM6A MEPCE DHRS11 THRAP3 CCN1 ABCD1 FZD1 JAGN1 H4C3 PRPH RBSN MESD UBL4A EDEM3 NAPA MON1B XXYLT1 ZNF281 KRABD5 PKM BRAF UHMK1 AFG3L2 SETD1A CALR PPDPF G6PC2 PRDX1 ZNF785 ATP6V1F NFKB2 APC COQ2 VPS33A PPM1D PGLS ATP5F1A CA8 ATG10 ZBTB35 MRPL3 CTSB LRRC24 TLK1 C1orf216 ZNF627 GLO1 H1-2 KLF1 RNF41 CLN6 PAK4 RNF111 TAF5 VEGFA SP9 MRPL12 RUBCN LRRC43 SLC66A3 NCOA7 TMEM191C POLG2 RGMA ALOXE3 CHMP7 MEX3B IMMP2L SUPV3L1 IRF2BP2 C12orf57 HYCC1 CREG1 SLC8B1 PIGH SERBP1 CASC3 ATF3 MXI1 HNRNPDL METAP1 SINHCAF SLC19A2 GDPD1 BLOC1S3 NIPSNAP3B DNAH14 GTF2E2 RBM12B PPA2 ID3 P2RY1 RAN BBS10 CLTC RAB43 RPL31 HMCN2 COG1 PET117 INAFM1 PRMT2IP ZBTB39 SPEN ADAMTSL4 PFN3 UBALD2 PIAS2 UBE2S MPP7 RFESD SELENOK NUP85 PGM2 BDP1 ACTN4 GTPBP8 JUNB KLF10 INSIG1 EGLN1 NARS2 METTL5 RPL36 MTFR1 POLR3E GLUL SPSB2 HOXB7 OTUD3 GTF3C6 CCDC106 ZNF165 CRY2 TMEM107 E2F3 NT5C TARS2 UBIAD1 MTFMT ARCN1 BCL2L13 AMFR IREB2 FSTL3 KMT2C CFD MGAT1 RNF146 ZNF714 ALDOA HDDC3 TWF1 TRAPPC3 RAD51D PSMD8 MEAF6 ANKRD50 SLC20A1 NFE2L2 PSMD3 PPP1R2 SARAF CNOT3 ASPM UBE4B TOB2 NMT2 LYL1 NAGK FIBP EIF4EBP2 TMEM185B C1orf116 LACTB CCNC AHCYL2 RPS26 MTDH NUAK2 TIPRL USP1 PDHB ROCK2 ERMAP EIF4EBP3 TOR1AIP1 MED28 UBR3 ZNF593 RNF187 B4GALT7 DNAAF2 UNC13D SPATS2 SNX3 SLTM CCDC34 VHL DYNC1H1 RNF10 SRRM1 CBX3 GBE1 SMPD2 MMD IER2 RPS15 CERS1 CTTNBP2 MGST2 ARF5 NFATC3 TMEM170A POLE4 MTMR14 NCKAP1 ANKRD26 ID1 NFU1 ADRA1D SEPHS2 RNF130 MED15 SLC30A6 TIAL1 ZNF747 RBM39 TOR1A CYRIB ENOSF1 C2CD5 ATP6V1B2 C8orf76 C5orf34 SENP6 KCNN4 AMMECR1 FAM8A1 PKN3 REEP4 ACTG1 UNC119B STEAP1B IER3 KLHL21 NIT1 UPF1 NPM1 RFFL EGR1 SLC35B1 GTPBP2 PRKCB PEX6 SOCS2 ZYG11A THUMPD1 MRPS6 DAB2 CACUL1 KCNMB3 ACTB FBXL5 CMTR1 CEBPB WDR45B SMURF1 IPO13 TP53INP2 EDARADD WDR38 KDM5B NGLY1 CDAN1 SMIM1 UNKL GORASP2 CUL5 CLPB PCF11 PHF1 MAPK14 CAMLG MAT2A SP3 LRCH3 OXNAD1 MOGS PSMD11 NXF1 ARRDC3 NDUFC2 NECAP2 TONSL DUSP3 ANXA2R SIGIRR SHE TPD52L1 POLD2 XPA SNX2 CDK13 TMEM168 HOOK2 HOXB9 GOPC BAIAP3 TIA1 LCORL CASD1 ATF6B TMEM200B RAP2B TNFAIP3 PTPN7 MAP7 EFR3A IFT52 XIAP IMPDH1 TAF6L HSPA4 NT5DC1 NDUFB2 PDIK1L POLB KDM8 TMEM214 ZNF280B MARK3 TMEM242 PDLIM1 NCAN DMAP1 SEC63 SACK1A CRLF3 CSNK1A1 FAM120B CCND3 CEP85L CHD5 AGPAT1 RNF216 RBL2 VPS39 PTPN2 TNXB COPS6 BRAT1 HSPA4L WRAP73 FBXW11 INVS FOSL2 ZC3H11A FOSL1 F2R MAPKAP1 DHX15 ERI1 ANAPC1 TRIM24 MTCH2 NR2F6 RSPH3 DIPK2A STAT5A TXNDC15 AP5B1 WWOX PI4KB WDR41 ARL8B VDAC2 TBX1 RALGDS PANK3 CCND2 GXYLT1 DCTN1 SFPQ COG3 EPB41 GINM1 RPP25 CAPRIN1 RPL22L1 PTPN4 NEMF FANCE HINT3 DCPS ZNHIT2 DNAJA1 UFM1 SLC38A2 RAD23A TRIR ACER3 TEX261 HMGN2 FLNC FKBP9 MRPL44 RNF168 FASN KDM5C CSRNP2 UBP1 SRSF4 KHDRBS1 TMEM115 YLPM1 WASL CTNNAL1 TMEM39B TXNDC11 C22orf39 USP10 AMACR RPN2 DVL1 ICAM4 C1orf53 CLK3 ALDH4A1 MUS81 TPRA1 ZNF428 CLASP2 CCDC71L GSTP1 GOLIM4 CHST10 RNF4 XPR1 DEK AUH PYGL TMEM62 HAPSTR1 SRD5A3 DLC1 MTCH1 SYNGR2 TMEM9 SAMSN1 BMS1 OSBPL8 PNPT1 DDX17 BCDIN3D FAAP100 VSIR SLC25A3 DNAJC6 RPA2 MTMR6 SLC35E2B RIPK1 UBL3 LSM12 GTF2I FAF2 TELO2 SMIM24 SIX5 PGPEP1 GOLPH3 EID2B MYC EIF2D PRKAR1A CENPA RBM34 FUCA2 IER5L ARIH2 HCRT CHD2 STX6 NFKBIE UBE2H CD164 CRPPA BORCS6 CLIC4 CDK17 PNPO TRNAU1AP MYL6 H1-4 ING1 TRAPPC12 OSBPL3 FADS1 IMMT FH NDUFA11 CSTB TMEM38B ZC3H6 MAGEF1 FADD MYLIP PPIB NUDT15 NET1 CCT5 SACK1D PPRC1 SMIM12 H2AX SNRPA CMTM4 TRIM37 RLF SNX14 TGFBR3 TBC1D25 FEM1C NUDT16L1 PABPN1 NELFCD PCBD1 TUBA1B ACTR3C CPNE9 QRICH1 NOTUM SLC67A1 PRR3 DGCR2 BSDC1 IPO9 RBM22 SYCP2L COX19 SYDE2 ACYP2 PLEKHF2 ERO1B AFDN RPUSD1 IER5 RPL7 CMAS RAB33B CHCHD3 ITPRID2 ADTRP STK11 TCF12 RBM28 CNN2 RHBDD2 RB1CC1 LTO1 C5orf24 PLBD2 MAP3K4 PPP1R15A SLC38A1 VAMP1 CREBZF APRT SLC2A3 RBM45 CDK12 LSM10 MAN2A1 P4HA1 RNASEH2C TRAFD1 POGLUT3 GOSR2 SRSF8 MGRN1 ECHDC3 CYCS WFIKKN1 MKNK2 PRSS16 MICU2 SCAF4 ZNF346 FAF1 ITM2B GINS3 KLHL23 RAF1 UNC13B N4BP2L2 CYP2R1 TBL2 KAT6B RAB11FIP1 SCG5 ALDH1A2 CNOT4 PTDSS2 ABHD8 SAE1 NAA16 NBN SELENOS SMARCC1 ST6GALNAC4 LRIF1 LANCL2 MGST3 HNRNPA2B1 TRIB2 NRARP SAYSD1 RCN3 STK35 SLC33A2 DBNDD1 ACSS2 CDC25A ATP2A3 C2orf69 SLC1A4 WHAMM PDIA4 CHCHD10 B3GALNT2 TRDMT1 FAM219B CNNM3 CDC20 ATAD2 GUSB CDR2L ADI1 GLTPD2 DPAGT1 CCDC88A ARL5A P2RX4 HEXIM1 TDG TBC1D7 ZBTB2 STUM ZNF692 LIPT2 ZNF316 MCL1 SLBP KLHDC10 GPER1 CFL1 NSFL1C FLNA RIPOR3 SURF2 ASRGL1 SLC68A1 SFXN5 API5 MTX2 AJM1 HNRNPA0 REPIN1 PDK1 SF3A1 MTMR12 MAP1LC3C LAMP3 NHP2 PDXDC1 PRSS8 F2RL3 SLC3A2 IFT70A RPRD2 YIPF6 MED27 RPL24 FEM1B SRSF5 LMAN1 TMEM63A PNRC2 LSR PDCD6IP JUN TGFB1 WDR47 EFNA3 DRG2 FUZ CPT2 MMACHC UBE2D1 TNFSF9 SCP2 SNX22 GFER PRCC DHX35 TAOK2 ATF4 TP53RK ARID1A GCLC RCC1L H3-3B TSLIG3C CBS TGM2 FDX1 SMARCA5 FCRLB TRIM65 ATP5PF MTF2 LRP10 PRR5 UBE2Z ZNF341 DCP1A AGBL5 POM121 VSIG10L RABGGTA ANGEL2 NDFIP1 TSC22D2 HNRNPL TRAF3IP2 AAAS INTS2 SPG7 SNRNP70 TMEM186 MFN1 GET3 AK3 SUCO
Column: pone.0193126.s001.xlsx-NF90_NF110_exon-Gene_Name

Genes (228): ARL17B DAB2 RAB27A SEMA4B APEX1 GLUL VMP1 IGFBP4 R3HDM1 MYEOV MEF2C COLGALT2 ESRRB SMIM29 RELL2 STC2 ST6GAL1 CHPF RAD18 RASSF3 MRPS12 SLC7A5 MOB3A PPT1 COTL1 HDAC7 MAD2L2 C11orf24 PPP1R18 ILF3 INHBE TNFAIP3 BHLHE40 PPP1R35 SLC27A4 ERGIC1 MGST1 ALDH1L2 HK2 CERCAM ICAM1 WASF1 VPS4A PLAGL2 PLAGL1 XBP1 NRARP TMEM52 SNTA1 STAT5A MDK GNAI2 TLNRD1 COMT SLC25A42 FCGR2A CORO1C MCCC2 AIG1 GABRE PDP2 SLC68A1 TNFRSF21 LDLRAD3 TMEM161A TCOF1 IQSEC2 LAPTM4B PKP4 NUP210 MMP17 SLC2A14 TTC7B BCL2L12 ZFP36 ELK1 LEF1 GP6 TXNDC2 MYC SZRD1 TXNDC5 ZYX RAB31 SLC7A1 FBXL6 KATNB1 IGSF3 NBPF8 SOX5 PGAP4 JAK1 SLC12A4 ELK3 COL1A2 EGFL7 ARHGAP6 NOTCH1 EIF4EBP2 SLC2A3 TEAD4 PNRC2 DAP CNPY3 NEK3 EFHD2 FBXO41 FYB1 DLK1 APH1A TNFRSF8 FBXO46 STARD8 IGF2BP1 D2HGDH NAA15 CD69 SLC35F2 FANCE EYA3 ECE1 IFITM1 SIMC1 CREB3L2 RYR1 VCL FMNL1 SMAGP MYADM SLC39A14 FBXL16 LARGE2 NFE2L1 SH2D1B FBXL19 RILPL1 ZNF385A JPT2 NOLC1 ABHD14B KIF3B SPRY4 POLR2F RNF24 ETV5 NPIPB13 LY6E CCM2 DERL3 MAF1 PCK2 SOCS3 SELENON CCND3 DIAPH1 SLC39A1 PRR16 CBL P2RX1 SERPINB9 PHETA1 ARID3B KIF21B DHCR7 ETV4 TMEM158 ALG3 NCKAP5L EPB41L2 TMEM109 EHD2 MARCKSL1 WARS1 NR2F2 RPS6KA3 PRR13 DNMT3B MFSD12 IL16 CBX6 PIGL TAFA2 SLC31A1 EFHC2 TSPAN14 GALM LPCAT3 EGR1 SH3GL1 MBNL2 QPCTL LTAP1 RCHY1 FADS2 MEX3A PDCD2L SLC6A6 SLC25A33 MPV17L2 TRIB3 NAV1 MATK PREB MLLT11 WDR62 ADGRL1 ATP2A3 KRT10 TNFRSF1A CARM1 IPO5 PPARD EPHB6 EARS2 PPP6R1 CREB3L1 TXNDC12 ERF PCSK9 CARD9 PER1 PFKM NR6A1 DAPK1 PRMT1 AIF1L SLCO4A1 STXBP5
Column: pone.0193126.s003.xlsx-Downregulated-Unnamed_0
Caption: **S3 Table**  Differential gene expression analysis upon NF90/NF110 knockdown in K562 cells.List of 446 differentially expressed genes upon NF90/NF110 knockdown computed by EBSeq. Posterior Probability of being Differentially Expressed (PPDE) is computed, as well as computed Fold Change (FC) of gene expression in control over treatment with shRNA against NF90/NF110.(XLSX)  Click here for additional data file

Genes (227): MYADM C11orf24 BCL2L12 TXNDC5 RILPL1 NFE2L1 DAB2 APH1A IFITM1 APEX1 IQSEC2 POLR2F EARS2 MGST1 SZRD1 ZNF385A ERGIC1 WARS1 RNF24 SLC2A14 NBPF8 LPCAT3 DHCR7 PLAGL1 VMP1 FMNL1 TMEM109 RCHY1 QPCTL CARM1 GNAI2 PREB SLC25A42 IGSF3 ARL17B VPS4A TNFAIP3 COMT GLUL LY6E FBXO41 NRARP PDCD2L DIAPH1 PPP1R35 MYEOV PRR16 CD69 KIF21B NOLC1 DNMT3B MEF2C SNTA1 ARID3B ZYX FBXL16 TLNRD1 ARHGAP6 IL16 TXNDC12 MDK AIG1 KIF3B CARD9 EYA3 TMEM158 SLC31A1 DERL3 KATNB1 FYB1 ECE1 ICAM1 EHD2 CCM2 SLC7A5 SERPINB9 PPP6R1 PRMT1 CNPY3 NR6A1 RYR1 AIF1L STARD8 LTAP1 SLC6A6 SH3GL1 RAB31 ELK1 EPHB6 EGR1 SH2D1B PCK2 RELL2 EFHC2 DAP EGFL7 TXNDC2 ESRRB PPARD SPRY4 MBNL2 ADGRL1 PDP2 SLC68A1 TRIB3 PER1 MOB3A KRT10 MATK LEF1 GP6 CBL IPO5 CORO1C CREB3L1 MFSD12 DAPK1 D2HGDH SLC12A4 PPP1R18 TNFRSF21 PFKM CERCAM LDLRAD3 HK2 EFHD2 SLC25A33 FBXL6 SLC27A4 WDR62 MPV17L2 TSPAN14 SEMA4B SLC39A1 RASSF3 NCKAP5L SLC2A3 NPIPB13 FBXO46 FCGR2A ST6GAL1 NUP210 SOCS3 IGF2BP1 ALG3 BHLHE40 TEAD4 PNRC2 EIF4EBP2 TTC7B MMP17 MLLT11 JAK1 ATP2A3 PIGL COLGALT2 VCL TCOF1 NAA15 RPS6KA3 SLC7A1 DLK1 COTL1 PCSK9 COL1A2 CBX6 NR2F2 MAF1 TAFA2 TMEM52 ALDH1L2 NEK3 EPB41L2 MRPS12 CHPF MYC XBP1 FADS2 P2RX1 PKP4 MARCKSL1 PRR13 MEX3A NOTCH1 STAT5A LARGE2 TMEM161A HDAC7 ELK3 RAD18 CREB3L2 ETV5 STC2 PLAGL2 R3HDM1 FBXL19 SELENON GALM ETV4 INHBE MAD2L2 SIMC1 CCND3 RAB27A PGAP4 SMAGP PPT1 GABRE SLCO4A1 NAV1 ABHD14B TNFRSF8 FANCE TNFRSF1A PHETA1 MCCC2 SOX5 WASF1 ZFP36 ERF SMIM29 ILF3 STXBP5 LAPTM4B SLC35F2 SLC39A14 IGFBP4
Column: pone.0193126.s003.xlsx-Downregulated-gene_symbol

Genes (172): BTG2 SELENOP KCNE3 GCLM SSX2IP MAN2A2 COL7A1 SLC4A1 MFSD2B ARRDC4 SHFL PRG2 ERMAP SCIN RASA4 NDRG1 ENO2 OTUD3 LBH CCDC88B NDC80 SLC25A37 TWF1 HBG2 ATG4A ACTR10 HEMGN RHD DNAJB2 LGALS3BP RNASE1 GLRX PCGF5 TMEM50B TPP1 CRYM ERAP1 RHCE CCNL1 TUBB1 PPOX TNXB KLF1 YPEL3 CFAP44 PPARA H2BC5 TF FCHO2 PGBD1 ARHGAP23 EGFL8 KLF10 DSC2 ABCB6 ARHGAP5 GPATCH1 KATNAL1 FAXDC2 ANLN RFX3 L1CAM USP16 LAPTM5 FECH VWA5A TENT5C UROS FAIM2 ZNF587B PSIP1 NARF VWA7 NME1-NME2 MUC4 AMHR2 CCNL2 CYP3A5 DMTN KEL DSTYK BCL6 SCG3 LGR4 ASIC4 ZNF133 MGST3 GYPA KAT2B NABP1 HIPK3 SUCO COL18A1 MYO5B IL18 HEPACAM2 TNS1 DYNC1LI2 TRA2A TMEM87A UBA7 GSTM2 SPTA1 MT1X ABHD5 KLK1 ALAD CTSB EPB42 OAT SLC30A10 ASAH1 ABCB10 ATG14 S100A1 MOB1B COL4A2 RAB6B PARP10 PTGS1 NOL3 GBP2 CCDC15 SIGLEC10 RPL17-C18orf32 MAP3K2 TJP2 TLCD4 CIRSR NPL GYPB AQP1 ZNF446 HMBS CFAP70 RNF168 ACSF3 CA1 CTSL CLIP3 PSME1 LEPROT ZDHHC11 AHSP SNX22 PPP1R3E TRIM58 TMT1A GALNT6 AVIL SH3BGRL2 OPTN NOSTRIN FNIP1 AOC3 RNF19A BLVRB UBE2L6 ATAD5 INTS6L TANGO2 HBE1 CAPRIN2 ZNF33A G0S2 IFNGR1 RILP MIMS2 CD58 PMPCB SLC6A19 ALAS2
Column: pone.0193126.s003.xlsx-Upregulated-ENSG00000130560

Genes (174): ZNF133 HBE1 COL4A2 EGFL8 MT1X PRG2 FNIP1 FECH HMBS TENT5C ERMAP ARHGAP23 NPL RPL17-C18orf32 CAPRIN2 OPTN NOL3 CFAP70 AVIL PCGF5 TJP2 FAXDC2 CCDC15 MFSD2B MYO5B TRIM58 TPP1 G0S2 UROS SLC25A37 TNXB DYNC1LI2 MAP3K2 ENO2 KCNE3 FCHO2 PPP1R3E ANLN GYPA TMEM50B OAT RFX3 LGR4 DSTYK RNF168 COL7A1 H2BC5 CCDC88B AOC3 PTGS1 ABCB10 SCG3 KLK1 PARP10 LEPROT CLIP3 TMT1A ATG14 SLC30A10 BCL6 PSME1 ZNF587B SH3BGRL2 RNASE1 KEL KLF10 TRA2A LBH NDC80 HIPK3 CIRSR COL18A1 TLCD4 MGST3 PPOX RILP RHCE CTSL SHFL TWF1 FCGR2C HEMGN DMTN ABCB6 PSIP1 TUBB1 ACTR10 CD58 MIMS2 PGBD1 ALAD GYPB ARHGAP5 SSX2IP OTUD3 PPARA DNAJB2 AHSP MOB1B VWA5A GALNT6 NME1-NME2 CCNL2 SIGLEC10 ASAH1 LAPTM5 HEPACAM2 GBP2 MUC4 YPEL3 MAN2A2 TNS1 NARF GCLM AMHR2 NDRG1 KLF1 CRYM TMC6 RHD USP16 RNF19A FAIM2 KATNAL1 SCIN ASIC4 TANGO2 CYP3A5 CCNL1 TF CTSB GSTM2 GLRX NABP1 ACSF3 SLC4A1 BTG2 KAT2B ABHD5 ZNF446 RAB6B VWA7 UBA7 AQP1 PMPCB ZDHHC11 S100A1 SELENOP ZNF33A RASA4 EPB42 LGALS3BP SUCO GPATCH1 IFNGR1 ATG4A L1CAM SNX22 CFAP44 ATAD5 HBG2 INTS6L SLC6A19 ERAP1 UBE2L6 TMEM87A IL18 ALAS2 SPTA1 BLVRB DSC2 ARRDC4 CA1 NOSTRIN
Column: pone.0193126.s003.xlsx-Upregulated-UBAC1

Paper: PMC5873942 (part 4 of 4)
